Paper: PMC6996360
Gene lists read by software from the paper's tables and supplementary files (Rummagene). Names were converted to human gene symbols, whatever the organism studied; row order is not kept.

Column: HEP4-4-219-s010.xls-motif-GTCTAGAC-Ensembl_Gene_Name
Caption: examined the number of genes containing T/SRE in hepatobiliary transcriptomes (Supporting Tables S9 and **S10**)  Click here for additional data file
Genes (14): CFDP1, CHLSN, DMRTA2, EFHB, KDM5A, MAN1C1, MED20, MMP19, NOG, PIK3CD, RRP12, SEMA3G, TMEM260, TYW1

Column: HEP4-4-219-s010.xls-motif-CCCGCCTCCT-Ensembl_Gene_Name
Caption: examined the number of genes containing T/SRE in hepatobiliary transcriptomes (Supporting Tables S9 and **S10**)  Click here for additional data file
Genes (14): ATP7B, BTBD2, DNAJC1, DTL, EIF4G1, GINS1, INTS7, PIGL, PSMD3, RAB4B, RACK1, TNKS2, TTC7B, YWHAQ

Column: HEP4-4-219-s010.xls-expression-level-read-count-Ensembl_Gene_Name; HEP4-4-219-s010.xls-expression-level-RPM-Ensembl_Gene_Name
Caption: examined the number of genes containing T/SRE in hepatobiliary transcriptomes (Supporting Tables S9 and **S10**)  Click here for additional data file
Genes (41): ABHD14B, ARHGAP39, ATP7B, BCL3, BTBD2, CFDP1, CHLSN, DDX49, DMRTA2, DNAJC1, DTL, EFHB, EIF4G1, GINS1, INTS7, KDM5A, MAN1C1, MED20, MMP19, NGEF, NOG, PAFAH1B1, PIGH, PIGL, PIK3CD, PLOD2, PSMD3, RAB4B, RAC1, RACK1, RRP12, SEMA3G, TMEM260, TNKS2, TTC7B, TXLNA, TYW1, VAPB, YTHDC2, YWHAQ, ZNF771

Column: HEP4-4-219-s009.xls-motif-GAGTTGGTGC-Ensembl_Gene_Name
Caption: BA, we examined the number of genes containing T/SRE in hepatobiliary transcriptomes (Supporting Tables **S9**)  Click here for additional data file
Genes (27): ALDH3A2, AREL1, ARFGEF2, BLTP1, CASR, CPSF3, DDX28, DSCAM, ESPL1, FANCI, FASTKD1, FNIP1, HAPLN3, HAUS2, LCORL, PIK3C2B, PNP, SH3TC1, SLC25A20, SNF8, STK36, TECPR2, TRIM37, TTN, UBN1, USP28, VWA8

Column: HEP4-4-219-s009.xls-motif-GTCTAGAC-Ensembl_Gene_Name
Caption: BA, we examined the number of genes containing T/SRE in hepatobiliary transcriptomes (Supporting Tables **S9**)  Click here for additional data file
Genes (8): ARID1A, EXD1, FAM120B, KIF16B, MLKL, PDZD8, SNX14, WASHC4

Column: HEP4-4-219-s009.xls-motif-CCCGCCTCCT-Ensembl_Gene_Name
Caption: BA, we examined the number of genes containing T/SRE in hepatobiliary transcriptomes (Supporting Tables **S9**)  Click here for additional data file
Genes (16): ABCC2, COG4, COQ8A, CTDSP1, DGCR2, DGKH, FMNL2, LRRIQ3, NINL, NUP62, OGA, PKD1, PTGR2, TCAF1, TRPM2, ZFHX3

Column: HEP4-4-219-s009.xls-expression-level-read-count-Ensembl_Gene_Name; HEP4-4-219-s009.xls-expression-level-RPM-Ensembl_Gene_Name
Caption: BA, we examined the number of genes containing T/SRE in hepatobiliary transcriptomes (Supporting Tables **S9**)  Click here for additional data file
Genes (191): ABCC2, ABCC8, ABT1, AFF1, ALDH3A2, ANKFY1, ANKHD1-EIF4EBP3, APOB, AREL1, ARFGEF2, ARID1A, ATP23, BAP1, BLTP1, CACNB1, CASR, CCDC124, CEP76, CEP85, CERS6, CFAP100, CHD1, CLTC, COG4, COL27A1, COPS5, COQ8A, CPSF3, CSMD2, CSNK1G2, CTDSP1, CTH, DDX28, DGCR2, DGKH, DHX33, DNAAF5, DNAH3, DNAI2, DNASE1L2, DSCAM, ERMP1, ESPL1, ETFBKMT, EXD1, EZR, FAM120B, FANCD2, FANCI, FASTKD1, FBXO42, FERMT2, FMNL2, FNIP1, FTSJ3, FYCO1, FYRD1, G6PC1, GAMT, GLUD1, GOLM2, GPD1, GPSM2, GREB1, HAPLN3, HAPSTR1, HAS1, HAUS2, HCLS1, HECTD3, HMGCR, HNF4A, HNRNPA0, HYOU1, IFT122, ITK, KARS1, KAZN, KCNA10, KIF16B, KMT2C, LAP3, LCORL, LIN7A, LRRIQ3, MAPK15, MAPK8, MAPKAPK5, MCM6, MDH2, MDN1, MFAP3L, MIA, MINDY2, MLKL, MOCS1, MPP7, MRPL12, MTRR, MYH14, NAV1, NEB, NINL, NMRK1, NOP58, NPHP1, NUP62, OGA, OSBP2, OXSM, PAF1, PALD1, PAPOLG, PBRM1, PDIA3, PDIA4, PDZD8, PGK1, PI4K2A, PIK3C2B, PKD1, PLA2G4A, PLEC, PNP, POFUT3, PPAT, PPP1R27, PRDM4, PRKG2, PSMD6, PTCD2, PTGR2, PTPN4, PUS7L, PWWP2A, QTRT1, RBM10, REV1, RHBDF1, RIPK2, RORA, RPS24, RRM2B, RXFP1, SAMM50, SARNP, SBNO2, SEMA3D, SFMBT2, SH3TC1, SLC10A1, SLC10A2, SLC25A20, SLC6A8, SMC4, SMYD4, SNF8, SNX14, SOX3, STK36, SYNJ2, SYNPO, TCAF1, TECPR2, TFIP11, TGFBR1, TIAM1, TKTL2, TMEM179, TMEM38A, TNIP1, TNN, TONSL, TOPBP1, TRAPPC9, TRIM37, TRPC1, TRPC3, TRPM2, TTN, UBN1, USP28, VCPKMT, VPS41, VWA8, WASHC4, WDR19, ZC2HC1A, ZC2HC1C, ZFAND1, ZFHX3

Column: HEP4-4-219-s001.xlsx-M0_M2-up-Ensembl_Gene_Name
Caption: annotated 22,297 genes from the hepatobiliary transcriptome assembly (gene‐expression data listed in Supporting Table **S1**)  Click here for additional data file
Genes (23): AKAP7, ATP6V1B2, CCNT1, CYP51A1, ECH1, HAPSTR1, KRIT1, MFSD6L, MTIF2, NDUFS8, NPY4R, PAGR1, SCAI, SCARA5, SDS, SLC12A8, SLC15A1, SLC22A14, SNAP29, STRA6, TKFC, TXNL4B, UBE2E3

Column: HEP4-4-219-s001.xlsx-M0_M2-down-Ensembl_Gene_Name
Caption: annotated 22,297 genes from the hepatobiliary transcriptome assembly (gene‐expression data listed in Supporting Table **S1**)  Click here for additional data file
Genes (21): AMY1C, CMSS1, CPA1, DNASE1L3, DPEP1, DRC8, FAM117B, ICMT, ISYNA1, MTRR, NFKBIZ, PSMG3, PTPRB, SAA2, SLC39A13, SPAG4, SYTL2, TIE1, TNFRSF11A, TPCN1, TTLL1

Column: HEP4-4-219-s001.xlsx-M0_M5-up-Ensembl_Gene_Name
Caption: annotated 22,297 genes from the hepatobiliary transcriptome assembly (gene‐expression data listed in Supporting Table **S1**)  Click here for additional data file
Genes (32): ACAT1, AGO2, AKAP7, ARRDC4, ATP6V1B2, CYP51A1, ECH1, ERAL1, FRMD4A, GCH1, KRIT1, MERTK, MFSD6L, NDUFS8, NNT, NPY4R, PIR, PSPH, RNGTT, SAMD12, SCARA5, SDS, SLC12A8, SLC15A1, SLC22A14, SLC6A19, SNAP29, STRA6, TKFC, TXNL4B, UBE2E3, ZBTB16

Column: HEP4-4-219-s001.xlsx-M0_M5-down-Ensembl_Gene_Name
Caption: annotated 22,297 genes from the hepatobiliary transcriptome assembly (gene‐expression data listed in Supporting Table **S1**)  Click here for additional data file
Genes (13): AMY1C, AVL9, CFAP74, CMSS1, CPA1, DPEP1, FSAF1, ISYNA1, OTOP1, PAQR4, SAA2, SYTL2, ZP2

Column: HEP4-4-219-s001.xlsx-M2_M5-up-Ensembl_Gene_Name
Caption: annotated 22,297 genes from the hepatobiliary transcriptome assembly (gene‐expression data listed in Supporting Table **S1**)  Click here for additional data file
Genes (7): C14orf119, CBLL2, DUSP23, SAMD12, TMEM60, TMEM98, UNC93B1

Column: HEP4-4-219-s001.xlsx-M0_JV-up-Ensembl_Gene_Name
Caption: annotated 22,297 genes from the hepatobiliary transcriptome assembly (gene‐expression data listed in Supporting Table **S1**)  Click here for additional data file
Genes (249): ABCB11, ABCB6, ABHD3, ABLIM1, ACAA2, ACE, ACSBG2, ACSS2, ADAT1, ADGRL2, ADHFE1, ADRA2C, AGO2, AGR2, AKAP12, AKAP7, ALDH5A1, ALG5, AMY1C, ANAPC13, ANGPTL5, ANTXR2, APBB1IP, APBB2, ARG1, ARRDC3, ASCC3, ASPDH, ATP7B, BCO2, BMS1, BTBD10, C4BPA, CALM3, CAPN3, CAPN7, CASP8, CCDC146, CDKL1, CENPL, CEP128, CFAP298, CH25H, CHORDC1, CLIC1, CMAS, CMTM7, CMTM8, CNDP1, CNDP2, CPA1, CPSF2, CPT1A, CRELD2, CRYL1, CSF3R, CYP2U1, CYP51A1, DAPK1, DBN1, DCAF11, DDX54, DHCR24, DHRS4, DHRS9, DNAJA2, DNAJB11, DNAJC12, DNASE1L2, DNASE1L3, DNASE2B, DOCK2, DPF2, DTNA, EBPL, ECH1, ECI1, EDEM1, EIF4E2, ENTPD1, EPAS1, EPN2, EPPK1, ETHE1, ETV7, EXT1, EXTL1, FABP3, FAM107B, FAM3D, FARP2, FDPS, FERMT1, FICD, FNIP1, FRMD4A, FST, G6PC3, GCH1, GCNT4, GLUL, GMPPA, GMPPB, GRAMD1B, HADH, HARS2, HDHD5, HELZ2, HIP1, HLCS, HMGCR, HMOX2, HPN, HR, HSD17B7, HSD3B7, HYAL1, IFI30, IFI35, IRS1, ISYNA1, ITGAV, KANK1, KAZN, LAPTM4A, LIN54, LRRFIP2, LSS, LYG2, MANF, MAP3K8, MAPK8IP1, MARCO, MERTK, MET, MLXIPL, MMADHC, MMP19, MMP9, MOB1B, MSMO1, MTIF2, MYC, MYO10, NAGK, NCOR2, NFIL3, NFKB2, NQO2, NSDHL, NTPCR, NUP210L, NUP50, OCLN, OSGIN1, OXCT1, OXNAD1, PAGR1, PARN, PCDH15, PCK2, PCMTD1, PDIA4, PDIA6, PDLIM3, PI16, PIK3CD, PIR, PKP1, PLD4, PLEKHA1, PLEKHH1, PLS1, PLXNB3, PLXND1, POR, PPT2, PRKCSH, PRKG2, PTPN1, PUS10, RAD50, RDH12, RELA, RHBDF1, RHOV, RIOK2, RMDN2, RNF111, RNF115, RNF157, RNF24, RRM2B, SAA2, SC5D, SCARA5, SCARB2, SEMA3C, SEMA3F, SEMA4B, SGPL1, SH3BP4, SIGMAR1, SIL1, SLC23A2, SLC35A1, SLC35E2B, SLC35G1, SLC38A6, SLC39A14, SLC7A11, SMARCA5, SMC4, SMCHD1, SMOX, SNAP23, SOAT2, SORCS2, SPART, SPATS2L, SQLE, SQSTM1, SRA1, SREBF1, STARD10, STIM1, SULT2A1, SYNPO, TADA2B, TAF11, TBC1D5, TBCB, TDP2, TM2D2, TMEM150B, TRANK1, TSPAN18, TXNDC5, UBE2E3, UCP1, VASN, VCP, VIL1, XRCC6, YME1L1, ZBTB16, ZFAND2A, ZFAND6, ZMYND19

Column: HEP4-4-219-s001.xlsx-M0_JV-down-Ensembl_Gene_Name
Caption: annotated 22,297 genes from the hepatobiliary transcriptome assembly (gene‐expression data listed in Supporting Table **S1**)  Click here for additional data file
Genes (284): ABCC5, ABCD2, ABRAXAS2, ACMSD, ADAMTS12, AFMID, AGK, AGPS, ALDH1L2, ALDH6A1, ALDH7A1, ALDH8A1, ALG3, ANKRD16, AOX1, AP4M1, ARFGAP2, ARMC12, ASL, ATN1, ATP10A, ATP1A1, BCKDHA, BGN, BHMT2, C2CD5, CACFD1, CALB2, CASTOR1, CAVIN4, CBR3, CBS, CCAR1, CCDC170, CDK5RAP1, CDO1, CERT1, CETP, CHCHD4, CHDH, CKMT2, CLIC6, CLRN2, CMPK2, CMSS1, CNNM4, COL4A1, COL7A1, COMTD1, COQ6, CRABP2, CRYZL1, CTDSPL, CTH, CYC1, CYP4V2, CYP7A1, CYSTM1, DCPH1, DFFB, DGAT1, DGKH, DHTKD1, DPYD, DRP2, EFHC1, EGR2, ELL, ELP2, EPB41L1, ESD, ETFRF1, ETNPPL, FAABTP, FAM110B, FAM13C, FAM185A, FBLN1, FBXO9, FECH, FHIP1B, FKBP11, FLOT2, FOLR3, FTCD, FUT8, GALNT11, GALNT3, GAS7, GCSH, GDPD3, GHDC, GLMP, GLUD1, GNAI1, GNL3, GNPAT, GOT1, GPD1, GPD1L, GPRC5D, GSTA5, GSTO1, GSTZ1, GTPBP10, GUCY2C, GUF1, HEXD, HGH1, HIBADH, HNF4A, HOGA1, HPD, HPGD, HSD17B10, HVCN1, HYCC1, HYI, IGF2, IL17RB, INS, ITGB4, ITGB6, KCNK1, KIF11, KLC2, KMT5C, LARP1, LARP4B, LASP1, LGALSL, LIN7A, LMO4, LYRM7, MALSU1, MAN2A1, MBNL3, MDH1, MEAF6, MED9, MEDAG, MELTF, MFSD1, MGST3, MOCS3, MPP7, MPV17, MRPL10, MRPL24, MRPL45, MRPS10, MRPS30, MRPS33, MRPS5, MSRB3, MTFMT, MTHFD1, MTR, MTURN, MTUS2, MUC12, MYO1A, NAAA, NDRG1, NDRG2, NDUFA13, NFKBIZ, NGF, NID2, NME6, NMRK1, NNT, NOP2, NPEPL1, PAICS, PAQR4, PATJ, PBLD, PDAP1, PDLIM2, PDXK, PEX3, PFAS, PHB2, PHKB, PKLR, PLA2G15, PLCL2, PNLIPRP1, PNP, PPAT, PPIF, PPP4R2, PRKAG3, PRPF38B, PSMG3, PSPH, PTPMT1, RARA, RCHY1, RHCG, RIOK1, RMDN1, RNF141, ROBO3, RORA, RUFY2, RUNDC3B, SARDH, SARS2, SAXO2, SCPEP1, SDR16C5, SFXN1, SFXN2, SH3BP5, SH3PXD2A, SHMT2, SLC10A1, SLC13A1, SLC15A1, SLC16A13, SLC1A5, SLC25A1, SLC25A13, SLC25A17, SLC2A11, SLC30A6, SLC34A2, SLC35C1, SLC35F1, SLC38A5, SLC39A4, SLC4A11, SLC51A, SLC5A1, SLC5A8, SMAD6, SMPD1, SSUH2, ST3GAL2, SUCLG2, SUOX, SUSD2, SVIL, SYTL2, TAMALIN, TAT, TECTA, TGFBR1, TIMM50, TMED6, TMEM144, TMEM256, TMPRSS5, TMTC4, TNFRSF11A, TOMM20, TPCN1, TPI1, TPMT, TRAF4, TRAIP, TRAK2, TRIP10, TRIT1, TRPV6, TTC39A, TTLL12, TUBB3, TWIST2, UBP1, UPF2, UQCC5, UQCRC2, USP12, WASHC4, WDR77, ZCCHC17, ZFYVE19, ZNF608, ZNFX1, ZP2, ZSWIM6

Column: HEP4-4-219-s001.xlsx-M2_JV-up-Ensembl_Gene_Name
Caption: annotated 22,297 genes from the hepatobiliary transcriptome assembly (gene‐expression data listed in Supporting Table **S1**)  Click here for additional data file
Genes (241): AADACL4, ABCB11, ABCB6, ABCF2, ABLIM1, ACAA2, ACE, ACOT11, ACSBG2, ACSS2, ADGRL2, ADHFE1, ADSS2, AIF1L, AKAP12, ALDH5A1, AMY1C, ANAPC13, ANTXR2, ARG1, ARL1, ASPDH, ATP1B3, ATP7A, ATP7B, BCO2, BMS1, BTBD10, C4BPA, CALM3, CALR, CAPN3, CASP8, CBLL2, CD36, CFAP298, CILK1, CLIC1, CMAS, CMTM7, CMTM8, CPA1, CPT1A, CRELD2, CSF3R, CYP51A1, DAPK1, DCAF11, DHCR24, DHRS9, DNAJB11, DNASE1L2, DNASE1L3, DOCK2, DPF2, DPT, EBPL, ECI1, EDEM1, EIF4E2, ELOVL5, ENDOU, EPAS1, EPN2, EPPK1, ERLEC1, ETHE1, ETV7, EXT1, EXT2, EXTL1, FABP3, FAM107B, FARP2, FERMT1, FICD, FST, GALNT2, GCH1, GCNT4, GGPS1, GLUL, GMPPA, GMPPB, HADH, HARS2, HELZ2, HEPACAM2, HEXIM1, HIP1, HMCN1, HMGCR, HMOX2, HR, HSD17B7, HSD3B7, HSP90B1, HSPA5, ICMT, IFI30, IFI35, IRS1, ISYNA1, ITGAV, KANK1, KIFC2, LAPTM4A, LNX2, LSS, LTBP4, LYG2, MANF, MAPK14, MAPK8IP1, MCM5, MET, METTL2B, MLXIPL, MMP19, MSMO1, MYO10, NAGK, NAP1L3, NFIL3, NFKB2, NQO2, NSDHL, NT5DC2, NUP210L, OCLN, OSGIN1, OXCT1, OXNAD1, PALM, PARN, PARP9, PCDH15, PCK2, PCNA, PDIA4, PDIA6, PELI2, PIK3C2A, PIK3CB, PIK3CD, PLD4, PLEKHA2, PLEKHH1, PLS1, PLXND1, POMT2, POR, PPT2, PRIM1, PRKG2, PSMC5, PSMD1, PTPN1, PTPN3, PTPRB, RAD50, RBBP7, RBP5, RDH12, RELA, RETSAT, RHBDF1, RHBDL2, RIPK3, RMDN2, RNF111, RNF115, RNF157, RNF24, RRP7A, SAA2, SAE1, SC5D, SCARB2, SEC23B, SEMA3C, SEMA3F, SEMA4B, SH3BP4, SIDT2, SIGMAR1, SIL1, SLC16A8, SLC23A2, SLC35B1, SLC35E2B, SLC35G1, SLC38A6, SLC39A14, SLC7A11, SMARCA5, SMARCAD1, SMC4, SMCHD1, SMOX, SNAP23, SORCS2, SPAG4, SPATS2L, SPSB2, SQLE, SQSTM1, SRA1, SRP14, STAM2, STARD10, STEEP1, SULT2A1, TAOK2, TBC1D5, TBCB, TENT5A, TGM2, TINAGL1, TM2D2, TMEM184B, TNFRSF11B, TRAM1L1, TRANK1, TSNARE1, TSPAN17, TSPAN18, TXNDC5, UBA5, UCP1, VASN, VCP, VIL1, WBP2, YME1L1, ZBTB16, ZFAND2A, ZFAND6, ZFPL1, ZMYND19, ZYG11A

Column: HEP4-4-219-s001.xlsx-M2_JV-down-Ensembl_Gene_Name
Caption: annotated 22,297 genes from the hepatobiliary transcriptome assembly (gene‐expression data listed in Supporting Table **S1**)  Click here for additional data file
Genes (308): AADAT, ABCG2, ABRAXAS2, ACAT1, ADAMTS12, AFMID, AGA, AGK, AGPAT3, AGPS, AGXT2, AKT1S1, ALDH1L2, ALDH6A1, ALDH7A1, AMT, AOX1, ATF7IP2, ATN1, ATP10A, ATP1A1, ATP5F1C, ATP5ME, ATP5PB, ATP6V1B2, ATPAF2, AUH, BCKDHA, BGN, BHMT2, C2CD5, C2orf15, CALB2, CASTOR1, CAVIN4, CBR3, CBS, CCDC127, CCNC, CCNT1, CDHR3, CDK5RAP1, CDO1, CEP152, CERT1, CETP, CFAP61, CKMT2, CLIC6, CLRN2, CMPK2, CNNM4, CNOT6, COL4A1, COL4A4, COL7A1, COLEC11, COMTD1, COQ6, COX5A, CRABP2, CTDSPL, CTH, CYC1, CYP4V2, CYP7A1, DCUN1D5, DENND10, DGKH, DHRS7B, DHTKD1, DMGDH, DPYD, DYNC2I2, ECSIT, EFHC1, EGR2, ELL, EPB41L1, ERC1, ESD, ETFRF1, ETNPPL, FAM120B, FAM185A, FASN, FBLN1, FBN3, FBXO9, FECH, FHIP1B, FKBP9, FLOT1, FLOT2, FOLR3, FOXN2, FTCD, FUT8, GATB, GCK, GCLM, GDPD3, GET1, GFM2, GLMP, GLOD4, GLUD1, GNAI1, GNL3, GNPAT, GOT1, GPD1, GPD1L, GPRC5D, GSTA5, GSTO1, GSTZ1, GUCY2C, HIBADH, HIBCH, HIF1AN, HINFP, HMGCL, HNF4A, HOGA1, HPD, HPGD, HSD17B10, HYI, ICA1, IGF2, IL17RB, INS, IPMK, ITGB4, KIN, KMO, KRIT1, LAP3, LEMD2, LGALSL, LRRC8A, LRRC8D, LYPLAL1, LYRM7, MAN2A1, MAPDA, MBNL3, MBTPS2, MCCC2, MDH1, MDH2, MEAF6, MEDAG, MELTF, METTL26, MFSD1, MGST3, MOCS1, MOCS3, MPHOSPH10, MPV17, MRPL10, MRPL16, MRPL24, MRPL47, MRPL51, MRPS10, MRPS18B, MRPS22, MRPS30, MRPS33, MRPS5, MTHFD1, MTIF3, MTR, MTUS1, MTUS2, MYO1A, NDRG1, NDRG2, NDUFA13, NDUFB5, NDUFS8, NGF, NID2, NMRK1, NNT, NOP9, NPEPL1, NPL, NPY4R, PAICS, PAK1IP1, PBLD, PBRM1, PCBD1, PDCD4, PDXK, PES1, PFAS, PHACTR4, PHAX, PHB2, PHKB, PHYHD1, PKLR, PLA2G15, PLCL2, PNP, PNPLA7, PNPO, PPAT, PPIF, PPP4R2, PRDX1, PRKAG3, PSPH, QDPR, RALGAPA1, RARA, RARS2, RCHY1, RERE, RHCG, RIOK1, RNF141, RNF41, ROBO3, RUFY2, RUNDC3B, SARDH, SARS2, SAXO2, SBK1, SDR16C5, SDS, SFXN1, SFXN2, SFXN3, SGCG, SH3BP5, SHMT2, SLC10A1, SLC15A1, SLC16A13, SLC19A3, SLC1A5, SLC25A1, SLC25A13, SLC25A17, SLC2A11, SLC30A6, SLC34A2, SLC35C1, SLC38A5, SLC39A4, SLC39A9, SLC4A11, SLC50A1, SLC51A, SLC5A1, SLC5A8, SLC66A2, SLC7A7, SLC9A2, SMPD1, SMPD2, SNAP29, SSUH2, STRA6, SUCLG2, SUOX, SUSD2, TAMALIN, TANC2, TAT, TDO2, TECTA, TEP1, TGFBR1, TIGD6, TIMM22, TIMM50, TIMMDC1, TKFC, TLL2, TMEM135, TMEM144, TMEM183A, TMTC4, TPI1, TPMT, TRAF4, TRIP10, TRPV6, TTC39A, TTLL12, TWSG1, TXNL4B, TYW5, UBP1, UQCC2, UQCRC2, USP12, ZNF608, ZNF835, ZSWIM6

Column: HEP4-4-219-s001.xlsx-M5_JV-up-Ensembl_Gene_Name
Caption: annotated 22,297 genes from the hepatobiliary transcriptome assembly (gene‐expression data listed in Supporting Table **S1**)  Click here for additional data file
Genes (236): AADACL4, AARS1, ABCB11, ABCB6, ABLIM1, ACAA2, ACE, ACOT11, ACOT9, ACSBG2, ACSS2, ADAT1, ADHFE1, AGR2, AIF1L, AKAP12, ALDH5A1, AMY1C, ANAPC13, AP1B1, APBB1IP, ARG1, ASPDH, ATP7A, ATP7B, BCO2, BMS1, BTBD10, C4BPA, CALM3, CALR, CAMK1, CASP8, CD81, CEBPB, CEMIP, CEP128, CFAP298, CLIC1, CMAS, CMTM8, CPA1, CPT1A, CRELD2, CRLF1, CTNNBL1, CYP2U1, CYP51A1, DAPK1, DBN1, DHCR24, DHRS9, DNAJB11, DNASE1L2, DNASE1L3, DOCK2, DPF2, DTNA, EBPL, ECI1, EDEM1, ELF3, ENDOU, EPAS1, EPB41L5, EPN2, EPPK1, ERLEC1, ETHE1, ETV7, EXT1, EXT2, EXTL1, FABP3, FARP2, FERMT1, FICD, FSAF1, FST, FTSJ3, GANC, GCH1, GLUL, GMPPA, GMPPB, GRAMD1B, GRN, GTF3C2, H2AX, HADH, HARS2, HEXIM1, HIP1, HLCS, HMGCR, HMOX2, HR, HSD17B7, HSD3B7, HSP90B1, HSPA5, HYAL1, IFI30, IFI35, IMPACT, IRS1, ISYNA1, KANK1, KAZN, LAPTM4A, LIG1, LRRFIP2, LSS, LTBP4, LYG2, MANF, MAPK14, MAPK4, MAPK8IP1, MEP1A, MET, METTL2B, MLXIPL, MMP19, MMP9, MSMO1, MX1, MYC, MYO10, NAGK, NAP1L3, NFKB2, NQO2, NSDHL, NTPCR, NUP210L, OCLN, OSGIN1, OXCT1, OXNAD1, PARN, PCDH15, PCK2, PCMTD1, PCNA, PDIA4, PDIA6, PDLIM3, PI16, PIK3CB, PKP1, PLD4, PLEKHA1, PLS1, PLXNB3, PLXND1, POMT2, POR, PPT2, PRKCSH, PSMC5, PSMD1, PTPN1, RAD50, RBBP7, RDH12, RELA, RETSAT, RHBDF1, RHBDL2, RMDN2, RNF111, RNF157, RNF24, SAA2, SC5D, SCARB2, SEC23B, SEMA3C, SEMA3F, SEMA4B, SH3BP4, SIGMAR1, SIL1, SLC16A8, SLC23A2, SLC35A1, SLC35B1, SLC35E2B, SLC35G1, SLC38A6, SLC39A14, SMARCA5, SMC4, SMC6, SMOX, SORCS2, SPART, SPATS2L, SQLE, SQSTM1, SRP14, STARD10, STEEP1, SULT2A1, SYNPO, TAOK2, TBC1D5, TBCB, TDP2, TENT5A, TGM2, THUMPD1, TINAGL1, TM2D2, TM9SF3, TMPPE, TNFRSF11B, TRANK1, TSNARE1, TSPAN17, TTLL4, TUBG2, TXNDC5, UBA5, UCP1, VAPB, VASN, VIL1, XRCC6, YME1L1, YPEL5, ZFAND2A, ZFAND6, ZMYND19, ZYG11A

Column: HEP4-4-219-s001.xlsx-M5_JV-down-Ensembl_Gene_Name
Caption: annotated 22,297 genes from the hepatobiliary transcriptome assembly (gene‐expression data listed in Supporting Table **S1**)  Click here for additional data file
Genes (289): AADAT, ABCC5, ABCD2, ABRAXAS2, ACAT1, ADAMTS12, AFMID, AGPAT3, AGPS, AGXT2, ALDH1L2, ALDH6A1, ALDH7A1, ALDH8A1, AMPD2, AMT, AOX1, AS3MT, ATN1, ATP10A, ATP1A1, ATP5F1C, ATP5PB, ATP6V1B2, ATPAF2, AUH, AUP1, BCKDHA, BGN, BHMT2, C2CD5, CALB2, CASTOR1, CAVIN4, CBR3, CBS, CCDC127, CDHR3, CDO1, CEP152, CERT1, CETP, CHKA, CIZ1, CKMT2, CLIC6, CLRN2, CNNM4, COL4A1, COL7A1, COLEC11, COMTD1, COQ6, CRABP2, CRLS1, CTDSPL, CTH, CYC1, CYP4V2, CYP7A1, DBP, DDO, DENND10, DEPDC1B, DEPTOR, DGAT1, DGKH, DHRS7B, DHTKD1, DIABLO, DLC1, DMGDH, DPYD, DRP2, EFHC1, EGR2, ERAL1, ERCC6L, ESD, ETNPPL, FAM13C, FAM185A, FASN, FBLN1, FBXO9, FECH, FKBP11, FKBP9, FLOT1, FLOT2, FOLR3, FTCD, FUT8, GALNT3, GBA1, GCSH, GDPD3, GHDC, GLOD4, GLUD1, GNAI1, GNPAT, GOT1, GPD1, GPRC5D, GPSM2, GRHPR, GSTA5, GSTO1, GSTZ1, GUCY2C, HAX1, HEXD, HIBADH, HIBCH, HIF1AN, HMGCL, HNF4A, HOGA1, HPCAL1, HPD, HPGD, HSD17B10, HVCN1, HYI, ID2, IDO1, IGF2, IL17RB, INS, IPMK, ITGB4, ITGB6, JAM3, KCTD9, KIAA1143, KIN, KLF15, KMO, KMT5C, KRIT1, LAP3, LARP4B, LGALSL, LGR5, LIN7A, LRRC8A, LRRC8D, LYPLAL1, MAPDA, MBNL3, MCCC2, MDH1, MDH2, MEDAG, METTL26, MFSD1, MGST3, MICAL3, MOCS1, MRPL10, MRPL15, MRPL16, MRPL24, MRPL51, MRPS10, MRPS18B, MRPS30, MTHFD1, MTR, MTUS2, MUC12, MYO1A, NDRG1, NDRG2, NDUFA13, NDUFB5, NDUFS8, NFKBIZ, NGF, NID2, NNT, NPY4R, NUDT7, OTUD4, PACC1, PAICS, PAK4, PBLD, PDCD4, PDXK, PES1, PFAS, PHKB, PHYHD1, PHYHIP, PIGF, PKLR, PLA2G15, PLCL2, PNKD, PNP, PNPLA7, PPAT, PPIF, PRDX1, PRKAG3, PRPF38B, PSPH, RARA, RARS2, RCHY1, RERE, RHCG, RNF141, RNF41, ROBO3, RUFY2, RUNDC3B, SARDH, SARS2, SAXO2, SDR16C5, SDS, SFXN1, SFXN2, SFXN3, SH3PXD2A, SHMT2, SLC10A1, SLC15A1, SLC16A13, SLC1A5, SLC22A14, SLC25A1, SLC25A13, SLC25A17, SLC2A11, SLC30A6, SLC34A2, SLC35C1, SLC38A5, SLC39A4, SLC4A11, SLC51A, SLC5A1, SLC5A8, SLC9A2, SMPD1, SMPD2, SNAP29, SSUH2, STRA6, STUM, SUSD2, SVIL, TAMALIN, TASOR, TAT, TDO2, TECTA, TESK2, TFB1M, TGFBR1, TIMM29, TKFC, TLL2, TMEM135, TMEM144, TMTC4, TPI1, TPMT, TRIT1, TRPV6, TTC39A, TTLL12, TWSG1, TXNL4B, UBE2V2, UBP1, UQCC2, UQCRC2, USP12, VMP1, ZC3H7B, ZNF608, ZNF835, ZNFX1, ZSWIM6
